Paper: PMC10327220 (part 3 of 11)
Gene lists read by software from the paper's tables and supplementary files (Rummagene). Names were converted to human gene symbols, whatever the organism studied; row order is not kept.

Column: media-2.xlsx-Table_S2-Her2
Caption: in each subtype. Complete lists of genes and their frequencies are provided in the **Supplementary Table S1**
Genes (1116): CCL18, UGT2B28, TACR1, KISS1, CYP17A1, CYP1A2, SLC2A2, RPS6KA4, APOC3, ABCC3, ONECUT1, TMEM212, KIT, DSE, ADH4, TGFBR1, SCGB1A1, PTN, GPD1, CYP2C8, GRK5, RIPK3, GNRH1, GALR3, CKM, MGST3, C3AR1, LUC7L2, NOS1AP, NTRK3, CALCA, AGXT, PACRG, PRKACG, NPY4R, BMP5, LTF, PPARG, MAP2K2, FGF4, INS-IGF2, RPL3L, SULT1E1, GP1BA, GLP2R, CCR6, RIOK2, PEX5, KCNC2, HTR1F, MAPK7, OXCT1, MEF2C, GPRASP1, TSSK1B, ZIC4, MEF2A, EIF3E, DUSP22, DYRK1B, PLG, ANKRD1, MME, HMGCL, ABCB11, MYO15B, ZAP70, KNG1, MKNK1, MLKL, CHRM2, GRK6, CXCL16, GSTZ1, GSK3A, TMSB4Y, ZCCHC8, PRKAA2, OPRK1, NID1, CACNA1S, CAMK2D, ESAM, GTF2H1, MDFI, HRH4, LIPE, PROKR2, CTCFL, GABRB3, RPS6KA2, HTR1B, MYPN, ENO1, BRD4, FOS, NR0B1, PON1, KLHL13, APOA5, PREP, HSD3B2, CSNK2A1, CFD, SEMG2, VIPR2, CES5A, GRIN2B, DYRK2, ICAM1, XCR1, NPW, PPBP, CLU, SST, LDHD, ARHGAP20, MYF5, CCR3, NPSR1, DCLK2, PLCG1, SELP, TCF4, FES, YES1, CGB5, MYOC, PTAFR, MAP3K13, ANGPTL3, COL4A6, CAMKK2, POMC, NCAM1, MYL1, AGTR1, EIF1AY, UTS2, NPFFR2, PDK4, AQP7, CA4, FZD4, DYRK4, FLNC, SCYL3, MYOG, CCL16, ITGA7, ADCY9, ADRA1A, FPR2, ZFY, HBZ, CDK6, SMAD3, SDC2, CRKL, NHLH1, TNNI1, PRKCH, SGK1, GSTA1, NPY5R, S100A1, HBA2, ADRA2C, SLC10A2, MAP3K14, PIK3R4, PF4, LEPR, ARRB2, SOST, CSRP3, PNOC, GRB2, UGT2A3, FABP4, CX3CL1, NRP1, TYK2, EDNRA, PF4V1, TIMP1, KRT1, SCT, CRYAA, ADRB3, CXCL14, CSNK1E, MYL3, CCL24, CCKAR, AQP2, DDC, CRX, NCOA2, GLYAT, PRKAA1, AGTR2, SERPING1, TACR2, GLB1, BLVRB, TCAP, NTSR1, PDGFRL, UGT2B4, JAK2, CEBPB, CCL13, CTCF, TRIM63, RPS6KA3, BMP4, STAR, PRMT8, GNAL, TAL1, CETP, CXCL3, ADCY5, GPX1, GNA15, NOTCH2, PTGER1, CYP2D6, PTH, NPFF, CYP2C18, COIL, CDX2, NPY2R, DLST, ALDH1B1, OXER1, SERPINA11, UBE2I, FGF18, SPRY2, MYL7, LRP12, HTR2A, NR1I2, PRL, GSK3B, GATA1, BMX, NUAK1, ALDH3A2, SSTR5, MYLK3, ADCY2, UHMK1, CSNK1G1, LHCGR, HP, IL22, RXRG, IFNG, DAPK2, BCHE, IAPP, ODC1, DEFB1, KHDRBS2, EPHA3, KCNH7, ELOVL6, EXOSC10, BRD2, GABRA4, ACTB, PFDN1, PROK2, EDNRB, DDX3Y, TRIM27, IL6, ACVRL1, ACKR3, PPP1CB, UGT1A9, FASTK, NPR2, TNK2, PHYHIP, ADH6, CMA1, HTR7, ITPKA, PRKG1, FLT1, RPS6KL1, HDAC4, FMO5, DRD3, F13A1, NR0B2, JUND, IL5, PAH, QRFPR, CUBN, SERPINB13, MEP1A, CCR5, ACE2, CCND1, UGT2B17, KCNQ2, HBA1, RIOK1, NPR1, PDIK1L, CYP4A11, STK25, MED21, CCL14, TSPO, MAK, UCP1, TRHR, CCR1, GRPR, FGF23, IL7R, AVPR2, GC, NPB, AHSG, TYRO3, BAAT, WNT5B, MAPRE1, TAF1, NGF, PLK3, VIM, FMO2, ADH5, GNG2, MC4R, SGK2, ALDH3A1, CCND3, XCL1, TKTL2, STK38L, KLK3, SPAG7, APOB, CALCB, WNT6, PDPK1, RDH12, GLP1R, EP300, GSTT2B, PTK2, PRKAG1, CXCL13, PDE1C, ENTPD8, ATM, F2, KDM5B, WNT2, MKNK2, PLA2G10, FABP1, CLIC1, CX3CR1, NR4A1, SPTB, PAGE4, GGT7, IL2, TTN, APP, BCL6, GSTM5, CSN2, CRIM1, HTR1A, CFHR3, AVPR1A, WNT9B, STK36, NUP62, FLNA, PZP, ACTN1, CLK2, PDE8B, SLC35D2, SSX3, SSBP4, WNT5A, OBSCN, GSTO2, ADH1B, MYH2, CXCL6, NR1H4, DKK1, CSN1S1, CALM1, FOXO1, PTGER3, SLN, CCK, SCTR, TCEAL6, CDKL3, MYOD1, FGFBP1, GAST, STK40, PRKAG3, FGB, BMP6, PTH1R, KCNH8, STK16, MYH1, LTB4R, CYP2A13, UCP2, PLCG2, HBB, MAPK8, CCKBR, FFAR1, LALBA, CRHBP, RAD21, MIS12, PAK2, CYP26B1, CCR7, TSSK6, SLCO1B3, UGT2B10, CYP11A1, CD36, MYBPH, SERPINF1, SRGN, UGT1A10, ID3, CHGB, AMHR2, STK32B, RDH11, MYC, LPA, CYP2E1, S100B, GPRIN2, FYN, GPER1, FHL1, HNF4A, CRHR2, WNT1, APOA1, CYSLTR2, WNT3A, NPY, NT5C1A, BHLHE41, BMP2, IL4, CYP2C9, STK38, SSTR4, DDIT3, RAF1, COL3A1, RAC1, PON2, WNT16, UGT1A8, BMPR1B, TLR4, ADRB2, CSK, MGST1, FTL, MMRN1, AKT1, COPS7A, NR3C1, GPRASP2, PPP4C, NEK4, NCOR2, WNT10B, GALR1, FN1, AKT3, MARK3, IGF1, MYH7, AHSP, SMPX, CYP26C1, CSF3, PLIN1, MAGEA12, TNFRSF1A, TF, SCYL1, CYP7A1, OPRL1, OLIG3, HTR1E, SFRP5, ELANE, PNLIPRP3, CCL19, HTR2C, ITPKB, NMU, CIDEB, ZBTB9, RPS6KA5, SERPINA5, GSTA5, PTHLH, NMS, PLN, GHR, PDGFRA, EPHA7, FBP2, ADCK1, KCNJ3, PRKCB, AAK1, ACTN3, SCD, NEK9, PGC, POU1F1, GALR2, ADRA1B, MYH4, ADH7, MAPK14, CCL15, NFE2, UGT1A6, SLPI, MYL11, PI3, PTH2R, ACTG1, PDGFRB, MAP2K5, MCHR1, PRKACB, NTSR2, IRS4, PDK3, TNNT3, TGFBR2, MTNR1A, KCNJ5, VIL1, NEK10, IL9, GNRHR, LIPF, CSN3, PRP4K, GSTA3, OPRD1, CYP3A4, EEF2K, XCL2, TSHB, FGF20, OCA2, PTGFR, MTTP, SREBF1, CCL28, LRP2, MCHR2, PPP1CC, TYR, KISS1R, RPS6KA6, CAMKK1, WNK1, RXFP1, LACRT, GCG, TNFRSF11A, EDN3, CCR2, SPINK5, CDK5, UBC, BDKRB1, PLA2G2F, TRIM28, PRKCI, BDNF, EPHX1, SUMO2, AVPR1B, PIK3CA, PDE6H, TNNI3K, FGA, CYP2A6, FGF2, IRS1, CXCL2, UGT1A1, PRKCD, RBP4, CAMK2B, TPM1, HSD3B1, MC2R, CHP2, IFNB1, IL21, RORA, MAP2K3, CYP1A1, CDC37, GNRH2, CDK4, PKN1, UGT1A4, NUAK2, CHGA, TNIK, DES, CAMK2A, CDK7, AMBP, KLK2, NHERF2, GNG8, F5, PPARA, HAP1, TRIB3, EDN1, CKMT2, PLA2G1B, EEF1A1, ADCY8, CREB1, ASCL3, FPR1, ANKRD2, GNA11, KCNA10, MAP3K8, HBE1, CLK1, KCNA5, TAT, CTSG, ADCYAP1, KCNG4, MYOT, PRKCQ, B3GALT1, TNFRSF10C, MMP2, UTS2B, NKX2-1, HCAR2, FGG, NMRK2, MC5R, MYOZ1, NCOA3, GABRG3, CDK3, WIF1, PIM2, C1QB, MED22, MYLK, RDH14, TBXA2R, TNNT1, OXT, AK5, PCSK2, JUN, GFAP, NPPC, PRKCZ, NANOG, CTRC, TAC4, OLFML3, RXFP2, ITPR2, CARTPT, HCK, ADHFE1, CHKA, UGT2B15, P2RY4, APOH, REST, PTPRN, TFF2, GRP, PIGR, IL18, PROKR1, MAP3K7, MAP3K3, SOX2, MAEA, NMUR1, ACVR1, NPBWR2, CPAMD8, MIA, ALX4, CTTN, FOXA1, RPS6KB1, ADAM12, FGF10, CYP3A5, UGT1A3, DYRK3, WNT4, MAP2K1, BMPR2, MOS, HRH3, AURKAIP1, CKMT1A, AURKC, YWHAQ, CA3, GNAI2, TP53RK, STAT3, GAMT, CGB7, EGFR, SORBS2, DRD5, OPN4, EPOR, CALM3, MAPKAPK2, NEK3, ROCK2, NTHL1, CYP2C19, GHRH, GLRX3, RGS6, MYLK2, UGT2B7, ALDH7A1, EPHB3, PICK1, CACNG2, PDE3B, AVP, C6, F2RL3, FGR, ACVR1B, CYP19A1, F10, ALDH1A2, TPM2, MAPK11, CAMK1D, PLA2G12B, MTNR1B, CXCL12, ALX1, PENK, CYP26A1, KCNA4, LATS1, HIPK4, IGF1R, MYBPC3, PKN3, SYT5, MBL2, HTR2B, TPM4, SPEG, MAGEB6, CD44, CCL25, NR5A2, MYBPC1, DDR2, HCRT, NOS1, SCG3, NODAL, NME5, ITIH2, IL1B, FOXA2, RFC1, NEB, ADRA1D, OPRM1, FOXA3, XRCC6, MLNR, PPP1R12C, DDR1, MAPK10, MAOB, GSTM4, ADRB1, SLC27A6, PPP1R3A, PGD, GNAQ, AACS, HPR, MMP8, CYSLTR1, NEK8, PAX3, FGF1, VRK3, CSNK1D, MAPK1, EGR3, GABRB1, ALDH1A1, UPB1, DSG1, FSHR, WEE1, LYN, ADCYAP1R1, PROK1, CNN1, MAP2K7, EPHB4, IGFBP3, FBN1, GABRB2, SERPINF2, ANXA2, RGS4, TNFSF11, NAT2, CYP2A7, TOLLIP, GSTM2, CCL21, PRMT5, CRH, HTR4, MYB, ALDH1A3, TACR3, FMO1, CGA, ACTA2, DLGAP2, GATA4, TAC1, CSNK2B, AR, TTBK2, INSR, GSTM3, F7, AANAT, BRD3, FASTKD4, TNNC2, STYK1, RPL27A, SEMG1, COL1A2, FBLN1, CDKN1C, PPP3CA, ADORA1, EGF, PRKX, ADRA2A, PLK2, MED12, EDN2, CPE, KCNJ9, BLK, VIP, MYOZ2, TH, SAP130, UGT1A7, MAP2K4, CCR9, SLC10A1, ID1, OTC, MET, MED19, CYP3A43, IDI2, PRKCG, CALCR, RPS29, PLA2G3, KLF1, SERPINA1, HSD17B2, SNRK, OLFM3, MGST2, PLCB1, GNAT3, MAOA, ROCK1, TNF, SYK, TAC3, RIOK3, UGT2A1, FGF8, TFG, CAV3, PXK, CTNNA1, PLCZ1, SELE, SPI1, FGF9, CXCR5, ORM1, CYP2B6, PYY, MYBPC2, NKX2-5, TBX4, C3, LRSAM1, STK4, LGALS3, ESR2, SLCO1A2, MYL2, PDYN, SLC9A3, ADH1A, ANXA1, F2RL1, MYF6, PTGS2, C8B, LEP, SLC27A5, ACTA1, DCLK1, NTS, ASMT, PIK3C3, NRAP, CDK10, MAPKAPK5, ACOT12, AMPD1, PAK6, CIDEA, NPFFR1, IRAK3, NPPA, LPL, TRH, CALM2, LPAR2, MPO, SSTR1, DAG1, ACTN2, CRP, PPP1R12A, CER1, KCNH5, SMAD4, FCN2, TSLP, FGFR2, IGSF1, CALML3, BCKDK, TNNC1, PLA2G2A, CSNK1G2, SP1, MAFK, TGFB2, STK31, PRSS1, MYOCD, DMWD, SORT1, MAST1, NCAN, HSPA8, ALDH9A1, ETNK1, ATF4, MIB2, GSTP1, WNT11, HSPB3, ADM, OXTR, MAP2K6, ANG, KCNJ6, CYP3A7, MC3R, SPINK1, UBE2U, CXCR1, PTK6, MAPK3, RPS4Y1, CXCL5, CSF2, NPY1R, IGFBP1, GNGT1, SCYL2, ODAM, BMPR1A, AQP4, ADIPOQ, ULK3, ZBTB16, NOG, DRD2, PIM1, CHRNB2, GRIA4, GABRA2, CP, CREBBP, ACVR2B, MSTN, HMGCS2, GPX4, TNNI2, HES1, P2RY2, PRKCA, SHH, RNASE8, HAND1, TMOD1, CTSE, MAGI3, GHSR, TTR, CSNK1A1, SOCS3, BMP2K, NMUR2, LBX1, FGF19, MLN, ALB, IGSF10, MMP9, HOXD4, PMCH, RXFP4, NR5A1, F2R, FRK, MAP4K2, UTS2R, HNF1A, TSSK2, SAA2, IGF2, LDB3, PRKACA, EFNB3, SLCO1B1, CORT, SERPINA4, CXCR2, PLA2G2E, LCK, BCAN, CAMK2G, SOSTDC1

Column: media-2.xlsx-Table_S2-LumA
Caption: in each subtype. Complete lists of genes and their frequencies are provided in the **Supplementary Table S1**
Genes (2103): MMP3, CGB7, SCD, PKP1, RXFP3, AUH, ADCK2, ASCL1, GLRA3, PPP2CB, TUBA8, NDUFB11, PDGFRL, CDK5, SIN3A, ALX1, CYP3A4, GGT7, GNAI2, UGT1A6, KRT17, F13B, STAT5B, GJA1, ADCY1, APOC3, CLK2, GABRG2, BMP1, GOT2, HPR, P2RY1, CHKA, DGKH, PON1, VRK2, RORB, MYOZ1, GABRA5, MYBPH, METTL6, DYRK1B, CSN1S1, LMO1, CCL26, CMA1, ZYX, TBP, UBC, SP1, UCP2, LCMT2, XCL2, YES1, OPRK1, ADH4, KIT, CDK10, MAP2K5, S100A7, CYGB, PDIK1L, TGIF2LX, PIP4K2A, FGF8, OLFM3, VIPR2, DKK1, PPP1R9B, EPHB3, TAL1, CFHR1, MYPN, UCN3, MIS12, MED1, EGR3, GLYAT, CORO1A, LCN2, LMO4, PROK1, PPIG, NPFFR2, RFC1, FASTKD4, KCNG2, WNT4, PNOC, USP6NL, PTPRZ1, SMAD7, NPY5R, NPR3, C3, OLFML3, GFAP, NT5C2, CACNA1G, GATA4, CES2, HDAC1, MMP2, ID3, NGF, CCL22, UGT2B28, MASP1, LACRT, SRPK1, MLYCD, MAP2K3, TCL1A, DSC2, SSX2, NEK2, SHC3, TES, GTF2H1, MAP3K13, MYO1C, APOA4, APOBEC3C, SIX1, STK24, HCRT, PFKM, GGT5, MSX1, DMRT2, GABARAPL1, EEF2K, NEUROG3, TNNC2, HSD17B12, RPS6KA2, KISS1R, CAMK2B, GSTM4, SOX2, KCNQ2, MED30, TBX6, UCN, ROCK2, CXCR6, PIP5K1B, CYFIP1, PPBP, ENPP6, CHD3, LALBA, CDC42BPA, MPI, SIRT6, SERPINE1, ETV6, WNT2B, UBQLN4, SSTR4, NOS3, DGAT2, FES, SNRNP35, CMTM2, PRKG1, TNFRSF1A, FGF2, C9, GREM2, ABCC2, NEU4, PXN, MMP9, DGKB, PHAX, GNG2, KCNG1, PDE3B, ADRA1B, SLC25A2, HSD3B7, NANOS1, RANBP9, KAT5, CNN1, MAP2K1, ADRB3, DLX2, ALX4, TTN, IL12A, LSP1, NPSR1, VIM, TLE1, PRKACG, CORO2B, PIP5K1C, SLC12A1, ATP6V0A4, PFN1, KCND2, SRD5A1, AMBP, PRKAA2, MOS, FGG, ACACA, CP, PAX5, GNAZ, AR, LBX1, CGB5, DAB2, PPP1R12A, PPARA, XRCC6, BDNF, MYL1, KCNH3, ASCL3, OPN4, MYLK2, CCR2, MRGPRX2, APC, PRKAB2, HMGCS1, CMTM6, PIGR, ADRB1, LRRC7, HSD3B1, GNA14, SAP130, FASTKD5, SFTPA1, PLA2G10, MYL2, OR3A1, CNTFR, FASLG, MEF2C, GRM7, GNAL, MED31, EPHX1, COTL1, SNCA, UPP1, KRT18, SLC10A2, FGR, GABRA2, PYGL, CALCR, ADD2, RPS6KB1, BMPR1A, ENPP3, GOLGA5, PLA2G2A, FAAH, QRFP, WIF1, PLCB4, PSMD4, NGFR, C1QB, EPHA5, RET, ST7, NRXN1, PTGS2, GJA3, CXCL11, TCEAL6, EPHB2, RPS6KA6, XCL1, MMP7, NGB, PTH, TF, HTR2C, DYRK4, FMO2, GRB10, ANXA2, ME1, NUAK1, FFAR1, TCF21, EPS8L3, LIPF, KRT6A, GPRASP1, GSTK1, MEP1A, PFDN1, TPM4, AHSG, MAP2K4, APOA1, PTGDR2, CACNB2, LRSAM1, AICDA, PDGFRB, TUBA1A, ACVR1, FIBP, SREBF2, DUSP26, CYP11A1, SMAD4, MLKL, COMT, TMSB4Y, ITGAM, MYOCD, PDGFRA, MAP3K7, QRFPR, P2RY2, PDC, HNF4A, ADM, GATA5, XCR1, PTK6, DCC, MAP3K11, AGRP, ELN, NCOA2, PRMT5, CCND1, PALLD, GCNT2, CXCL9, CPAMD8, ETNK1, KCNH7, FGF20, PPP1R14A, GLRA2, EIF3E, NPPA, BHLHE41, VPS39, OXER1, PLA2G6, PPP4R4, PIK3R3, NEK4, OR2M4, GRB2, KCNH6, HSD11B1, GHRH, JUND, GLDC, RXRG, LTB4R, GRIN2A, SLC35D2, RAB35, PAH, LDHC, AQP7, CNDP1, IFNA1, APOB, F5, CCL18, GPX3, LCMT1, ALDH1B1, SREBF1, CYP11B2, CCND3, UBE2L3, PDYN, ODAM, CPB2, SSTR5, APOBEC2, NLGN1, HAP1, PLG, E2F6, GUSB, MFGE8, MAPK9, SUZ12, CLK1, REN, CSF2RA, C5, ADORA1, FCN2, FABP6, CHD9, GABRA1, RLN3, GRIN3A, ONECUT1, CCL14, UNC119, S100A2, SMAD1, MYF5, FASTK, TRIB2, ASPA, ARRB1, ITGA7, GTF2H2, AMPD1, NR2F1, FMO5, ADAM19, UTS2B, CAMLG, NOG, PTAFR, GNA15, TERF2IP, PPP3CB, GJB1, TRAT1, RNF128, PACSIN1, NCAN, ALOX12B, TMEM212, UGT2B15, PRKACB, ADCK1, UGT2A3, NMUR1, DDR2, RPL34, PDE6H, HTR1A, TOP3B, IAPP, MET, ITPR3, PON2, CXCL5, NRBP1, P2RY12, IGF2, MSMB, BLVRB, POR, ZNF606, RBL2, ORM1, TAAR1, CYP21A2, ID1, UGT1A9, AK7, FYN, PROKR2, CXCR4, MAP3K4, HIBADH, STXBP1, IFNG, SAP25, GSTA3, AGPAT2, NMU, GP9, CHGA, RHAG, CCDC85B, IGF1R, PROK2, VRK3, ALDOC, FOS, CDK5R2, SCTR, STAT3, TNP2, WT1, CCKAR, TSSK2, IL18, ID2, ADAM12, CREB1, LATS1, ARHGAP20, IGSF21, NPBWR2, KLHL13, ADCYAP1, NEK3, PAX3, PIP5K1A, CXCR2, LDHD, ZIC4, IL2, TMOD1, PTEN, PLA2G4E, ACE2, KRT19, BLVRA, DISC1, PRKAG3, ACKR3, CSNK1G2, ZCCHC8, NPW, TH, BDKRB1, FSCN1, NT5C1A, KLF1, RB1, POU5F1, UTS2R, DEFA6, PRSS1, EP300, SERPINF1, ALDH1A2, DYSF, NHERF1, SEC61A1, ACACB, FTL, IDH3G, INPP1, CA3, DTNA, AVPR1B, MAP2K2, SLPI, PAK2, SOCS5, PACRG, SFRP1, DDIT3, OR10A3, TPM1, COMMD3, CGA, HSD17B6, MITF, FGA, P2RY14, RNASE8, CYP2A13, GSTA5, DDX5, WNT2, IL1B, RGS7, PRKAG1, PLA2G7, SHH, KCNH4, HTR1E, SMN2, ADCY5, CD22, SERPIND1, F2, TANC1, C4BPB, CD36, PSMB1, CCL17, GH1, SMAD2, FGF3, GIPR, CDKL3, SERPINA5, HCK, ADIPOR1, NR3C1, GC, TERF2, ZSCAN20, TPH2, IFNGR2, SERPINF2, BMP2K, FPR2, ROCK1, SELE, CXCL14, GPR156, PPP3CA, HTR4, MYB, COX17, MED21, ATP6V1B1, NR4A1, TSSK1B, GNA11, GATA1, NPFFR1, CXCL6, DES, MAST1, PPP1R12C, PITX1, UGT1A1, UNC45B, SUMO2, ZBTB44, F13A1, RGS6, EGF, RUNX1, PTH1R, PRKCB, POLK, PDE8B, PRP4K, TYRP1, ITGB3, PPP1CB, SETD3, PRM1, MAEA, CIB2, EPHA3, FLNC, CIB1, DLG1, OPRM1, WNT5B, CYP2B6, MBL2, DEFA4, CARM1, WEE1, DRD2, KCNG3, GSTP1, CRYAB, ANP32A, DYRK3, HBZ, STAT6, PDK3, MYBPC1, ANG, CHST13, DCK, NID1, NUAK2, GCH1, P2RY4, EPOR, RPL22, PHYHIP, AGXT2, TRIM29, IGFBP3, SRD5A3, PAPSS2, CAPN1, CFTR, PRKG2, PRL, MYOD1, NTS, MTNR1B, FGFR4, MGST2, KCNH8, HSF1, NODAL, CYSLTR1, RAB3B, F10, HRH3, PAK6, TTK, CRHR1, CYP3A43, PRLH, ACVR1C, CSF3, ZHX1, SERPINB5, MYBPC3, BARX1, UGT2B4, EIF2AK1, ETS1, GPRASP2, ADHFE1, CAMK2G, WNT7B, CSNK1A1, GRK6, GLP2R, HAL, MAG, PRKCZ, MAPK3, MED22, NMUR2, TNNI3K, NR2E1, INPP5K, GLB1, EIF4A3, NT5E, CORT, ESRRA, PRMT8, WNT16, UGT1A5, CASQ2, RIPK2, HAMP, PSMA8, KCNE1, DCLK1, S100A1, TAC4, SCGB1A1, TTR, CX3CL1, TNN, MAGEA9, NOTCH1, CBX1, FGF4, CER1, KLK5, MYL10, IGFBP4, ZAP70, TEX12, MDFIC, GNG11, CACNG3, CA5A, RXRB, MEOX1, HSFX1, SPHK1, EIF4B, GSTM3, KCNC2, OTX2, PNMT, PRKACA, FGB, GNG12, GNRH1, CYP26A1, NT5M, NFATC1, KCNA7, TGFBR2, USP13, SLCO1A2, DGKI, RPS7, CADPS2, KCNS1, LGALS3, RPS6KA3, GIPC1, FGFR2, ODC1, CCL11, TFF1, MED12, AQP4, RXFP2, HERC1, CETP, INSL3, CTSK, EREG, IPMK, TALDO1, CCL19, NUCLEOLIN, KRT1, RHO, INPP5A, CCL4L2, TYR, RPS6KL1, ASMT, GSTM5, SAA2, PCSK1, GDF5, SDC1, NRXN3, MDM2, LDLR, ZBTB9, RXFP1, SUFU, PTK2B, FOXO1, CSN3, STK36, SEMG2, RDH14, PFKFB1, PF4, TRHR, CDC34, MYBPC2, TRMT11, SUV39H1, GABRB1, SLC4A1, STS, CCR9, CYP8B1, CCR6, TNNT3, CSNK1G1, IFRD1, GNAS, PCYT1B, CR2, MAPK7, KRT20, SAFB2, MYL11, BMPR1B, MLPH, USP25, PNLIP, PIK3CB, KCNA3, RXFP4, DCX, KLK3, RIF1, NUP62, HK2, CIDEB, RALYL, ALDOB, GNGT1, SORBS1, PTGIR, APOBEC1, PPP1CC, TRIM15, STK16, SNAP25, PRKCA, ACTA2, RIOK2, SPAG7, PLP1, HEY2, GPX2, FIBCD1, EN2, PDLIM5, HDAC2, PTGER3, NRBP2, GPC1, JAK2, INS-IGF2, MTTP, KLK6, EDN1, SERPINB2, NR0B1, GMPR, TAS2R13, ITGA2B, CRLF2, GPR4, SEMG1, WNT3A, IL25, TP53RK, CTBP2, SRGN, MGST3, CPS1, OXCT1, PDK4, NPR2, TTBK2, HSPD1, NPY1R, UCHL5, FABP9, NPY4R, SAA1, PTN, STK10, GLP1R, OXTR, GSTZ1, EPB41L1, ANKRD2, ARNT, PIK3R1, TRPV6, SOSTDC1, UGDH, ESR2, SERPING1, TSC22D3, KRT6B, PEX5, RYR1, PBK, MAPK14, HOXB13, BRCA1, UCK1, HEY1, SPRR1B, DLG3, KRT14, EFNB3, PTPN1, F2R, TNNI1, EPHA7, IFNGR1, TRIM63, NR2F2, WNT10B, GHR, PRMT3, TKTL2, SULT2B1, LCK, FABP1, ABCB11, GABRB2, UGT2B10, KAT2B, CXCR1, CYP1A1, NXPH1, PAK4, RDH12, KRT39, RGS18, CYP2A6, NPY2R, EEF1G, BMX, DSP, RFX5, MBNL3, UGT1A7, LCAT, ANK1, CACNG2, MYL7, SERPINB13, GSTA2, BMPR2, ADCY4, IGFBP1, PLCG2, PEBP1, ARHGDIG, TBXA2R, HSP90AA1, NKX2-5, HEMK1, IDO1, LPA, AKT3, CD99L2, CALM1, SCIN, NMNAT2, PRKCI, TRIM28, PLIN1, NEK8, GRIP1, CRIPTO, MTNR1A, S100A12, DEFB4A, FGF1, SGK1, APOC2, TFG, GTF2F1, MOGAT3, TNNT1, C6, AXL, MED29, ATM, SPTAN1, THRB, ADORA2B, CDSN, ATP2A2, CDK9, GSTT2B, SCT, ELANE, LGR5, OXT, AGXT, STYK1, CYP2S1, CAMP, GPX1, CDK4, MAP2K7, FRK, FBN1, PTGDS, HBB, POU1F1, MAK, CYP2C8, PARD3, BCHE, LHCGR, NOS1AP, PLAUR, LRP6, ASS1, SULT1E1, DDX3Y, ALDH7A1, PHB1, CCR5, PON3, FGF23, PKD2, HMGCS2, ANXA6, SDC2, IL1A, MAP3K8, MCHR2, FN1, CRY1, PAX7, CCL1, FOXO3, NPB, NEK10, ULK3, KCNQ3, DLG4, IL9, RPL3L, CYP19A1, NPY, CDK7, PABPN1, SFTPA2, CPSF3, NPM1, OR5P2, MAOA, UPP2, STK38, SLC8A1, STK4, CSF2, DLX1, EIF4H, SPEG, HP, RPS4Y1, CA4, OR7A5, GPRC6A, UGT1A4, TAT, PLA2G2F, RBP4, FZD1, CHRNA7, CCKBR, TACR2, MYF6, NF1, HOXD4, YWHAG, NCOR1, CLIC5, TAS2R8, HIPK4, RPS6KA4, PENK, PTPRN, CDK3, EYA2, CCL28, ADH7, AURKAIP1, EXOC4, TSLP, EGFR, NRG1, VAMP4, MASP2, CDX2, DUSP22, GOT1, NR5A1, LIPA, UGT1A10, GCG, ADCY7, TSPAN8, SSTR3, ITPR2, CCL5, CYP2C19, NCOA3, DLGAP2, SYT1, EFNA1, CXCL3, BMP2, CALML5, CKB, AK5, MMP8, TEAD1, ALDH3B2, NR0B2, HBA1, PREP, DCLK2, IL23R, MTOR, PF4V1, KCNA10, FEV, PIK3CA, NCAM1, JUN, LCOR, MED14, CD40, TGFB2, GRK1, GSK3B, GNAT1, MYC, PLCZ1, EFNA3, CAV3, PFKFB3, GAD2, GGT1, APCS, CCR10, TGFBR1, PRKCD, UBE2J1, DPYD, GAMT, ME3, GSTO2, NTSR1, TNP1, PTH2R, F2RL1, FBLN1, COL3A1, CCR3, USH1C, CMPK1, SRF, OR7D2, MYOT, MYOC, CDK2, PTK2, SNRK, NR1I2, CSNK1D, KCNJ3, UCK2, TYK2, CCL21, CRHR2, CRYAA, GPM6A, ACVR2B, GHSR, MKNK1, BRD3, TAS2R3, STK11, XRCC4, WNT1, NT5C1B, CYP4A11, CSN2, CALCRL, PLA2G3, NME1-NME2, AK1, TCF3, CRCT1, SLC6A3, PTGFR, RPS15A, CALCA, KLK13, CST3, ROS1, MYH7, TLR4, MED20, PFKFB2, CHRM2, GFRA2, NANOG, HDAC8, SSX2IP, KAT2A, CSNK2B, OPRD1, SGCG, TAC1, DAZL, CSNK1E, PLAU, GNRHR, CDC42, PNMA1, TFF2, UHMK1, S1PR1, HABP4, CNR1, GDF9, IGLON5, SAT1, MCHR1, ACKR1, CDIPT, AKR1B10, GNAT3, BMP6, MAP4K2, MYOZ2, SLN, FMO1, CES1, CLIC6, VIL1, CPSF4L, CYP2C9, CXCL2, ACVRL1, SPI1, CTSG, EXOSC10, KCNA5, SIK1, RIOK3, KNG1, LPAR3, CACNG6, AHSP, ABL1, GRB7, NMNAT3, ACTN1, CDC20, DPYSL5, HTR7, KCNA1, FZD9, SERPINA1, RAD23B, HBEGF, HSD3B2, PIP4K2B, HIF3A, SMC6, PIK3C3, PMCH, PDE2A, KCNV2, TRIM72, GNG8, EPB41, SSTR1, MAP3K3, ALOX15B, KISS1, WNT9B, DAPK2, FLT1, ADRA2A, PNLIPRP3, GSK3A, POLR2C, MED15, SOX30, BLK, IL3, WNT6, ARHGAP32, BMP7, THBD, BBOX1, ALDH1A3, ENO1, MEOX2, CXCR3, SCYL2, ZNF410, ANKS4B, KCNG4, ALAS2, CRIM1, RGS10, NTSR2, KRT15, ZBTB33, CALM3, RBPJ, UCP3, IL33R, NRTN, IL5, CCR7, CXCL13, CAP1, RASGEF1C, ABL2, TMOD3, CDH13, CTNND1, SLC8A3, ATF3, G6PC2, MAPK8, MAPKAPK5, GGT6, UGT2B7, CYP2A7, MS4A1, MDFI, CYP26B1, NR1H4, KCNH5, IL4, CDK5R1, COL1A2, MIB2, CUL2, PIM1, NPR1, CTCF, YWHAB, SAG, ITPKA, AFAP1, LIPG, KCNA4, CRH, MAOB, IGSF10, ADRA1A, CITED1, MAPRE1, HRK, POU3F3, NMS, PKN3, PKN1, S100A9, CHRM1, PIM2, CANX, CYP11B1, HADH, HSPA8, GRIN1, LRRFIP1, PPP1R3A, EIF4A2, VTN, ACTN3, GABRA4, HCAR2, NT5C, BRD4, WNT5A, SSX3, IL6, DUSP1, DCN, GDNF, SIRT1, TRIB3, CDK6, ABR, HK1, ZNF263, HBD, PER1, ASIP, PFKL, GATA2, TFAP2B, SLC28A1, VASP, MAPK11, CXCL10, TYRO3, TSSK6, ZSWIM2, ZFYVE1, DYRK2, UBE2U, HIRA, VHL, DLGAP1, IL12B, CCK, TSHB, BARX2, ATP6V0A2, RCVRN, ELK4, ADH5, GPR18, EPHB4, CREBBP, EIF4E, PNPLA3, PTGER1, CCL13, CAV1, DDC, CDK13, MC3R, DEFB1, LRP2, HAO2, CYP3A7, CAMK2A, CPNE6, PRKAG2, RAB27A, ACTA1, HBE1, IQGAP1, CYP7A1, PTPN5, MC5R, GRIN2B, CXCL16, ALDH2, DSG1, CCR8, PLA2G2D, LEP, IL22, PIK3R4, BCL11A, WNT3, MXD1, FGF10, NTHL1, G6PC1, KHDRBS2, GPX6, NEB, C3AR1, IGF1, UGT2B17, NEK7, HTR6, FOXD3, HMOX1, CDKN1C, SERPINA4, JUP, CX3CR1, GSR, S1PR5, AURKB, RAC1, ADIPOQ, CLU, ACVR1B, WNT9A, HTR1B, CTSD, PLK2, PRKX, GPER1, EDN3, CUBN, TAC3, DRD3, JPH2, CEL, ZMYND19, BUB1, ATP2A1, EDNRA, TNIK, CRKL, CENPB, ISL1, IKBKG, PTGDR, PLCB1, EIF1AY, RUNX1T1, CSRP3, CPNE3, MYO6, VIPR1, DLK1, KRT5, FOXA1, FCER2, RPS6KA1, ITIH2, HTR1F, TRIM27, AGTR1, PLCD3, TWIST1, ZZEF1, OSTF1, MAPK1, HMGN3, TNNC1, ITGAV, CYP17A1, TRIM5, WTIP, MAGI3, KLB, SLC9A2, CCR4, CACNA1S, CD81, CCL23, WNT10A, EYA1, ARAF, CEND1, SYNM, SYT5, NRP1, ACTN2, POMC, ARMC6, AKT1, DDAH2, NOX1, PRB3, HCRTR2, UTY, SUMO4, FASN, EDN2, RASD1, EEF1A1, RPS6KA5, CCL24, TP53, HTR2A, CHAT, S100A4, UTRN, TUBB1, AQP2, PZP, RAVER1, ANXA1, TSG101, CCL20, SGK2, SMN1, EGR1, ATP6V0D2, PICK1, PSKH1, TCF12, SSBP4, MATK, AMOT, IL17A, PTHLH, UGT1A3, PINX1, KCNQ5, KLK1, GNG13, CTSE, PDPK1, HIRIP3, AOC2, PMAIP1, CYP2E1, ACTB, ADCY8, DHDH, CHP2, PLA2G12B, ALOX15, MYOG, CALM2, GPX4, CRX, ACTG1, FZD10, CYP3A5, CARTPT, MDK, YWHAQ, TNK2, TSPO2, PLN, MACF1, DAG1, SORT1, MORF4L1, ACOT12, GYS2, COL4A3, SNTG1, GABRR1, EPS8, PAEP, GNAQ, IRS4, NOS2, KDM5B, RAD21, TACR3, FABP4, NCOR2, KCNJ5, SMAD3, FGF19, PRKCQ, CHEK1, PCP4, NFKB1, SPTB, CDH5, PLA2G4A, CALML6, CAMK1D, UPK3A, MAP2K6, AOC3, ICAM1, BMP5, NHLH1, IDH3B, HSPB3, LHB, LYZ, CXCR5, PDK2, SOX18, CYP26C1, TCAP, MYT1, NAMPT, RPA1, HSD17B2, FPR1, NEK9, HNF1A, SMPX, AADAC, PXK, ELSPBP1, HSPB2, LIPE, AQP5, FSHB, CAMKK2, LIN7A, SETDB1, NRG2, MSTN, SNUPN, F2RL3, DEFA5, CSTA, TNFRSF11B, SPTA1, MAGEA12, KCNQ1, ALK, SEBOX, SPINK1, HDAC4, LAPTM5, ADH6, TACR1, SST, YY1AP1, GPR15, SSX4, NR5A2, STK32B, PYGB, SPARC, GRP, TCF4, CRHBP, IRS1, CALCB, CCL15, MGST1, VGLL2, OLIG3, PIKFYVE, GNRH2, TBX21, MAGEB6, SEC61B, ADRB2, NOL7, MMRN1, TPM3, BCKDK, CSNK2A1, CYP2J2, WNK1, TIMP1, PRKCH, TAF1, CACNA2D1, TKT, PIK3C2G, PRKAR2A, UBASH3A, TTF2, PRKCG, NOC2L, MYLK3, TNFRSF8, CXCL12, CKM, ANKRD1, CCL3, VIP, MAP3K1, BMP4, NFE2, STK31, SLCO1B1, MAP3K14, SLC10A1, NAT2, MYL4, ARRB2, ADRA2C, MAPKAPK2, FLNA, HNMT, VCAN, GALR3, MYH2, INHBB, SLCO1B3, NOTCH2, SCYL3, FSHR, CNPY1, UGT1A8, CLIC1, ITGA2, CTTN, PFKFB4, CAMK2D, GALR2, COIL, PKLR, GRK5, HAND1, AURKC, ADCY2, HRH4, USP15, NTRK3, MLN, LMX1A, CYBB, PAGE4, TOLLIP, ALB, OGDHL, CALML3, S100B, WNT8B, FBP2, MEF2A, PRKAA1, PLK3, TRIM54, OTC, FHL2, CEBPB, ITPKB, LPL, CPE, SOX8, GRK7, HADHB, MAGEA11, RGS4, OBSCN, MYH13, DCD, NPPC, AVPR2, SCG3, TRPC5, MAPK10, SOST, ID4, CNTN2, TTBK1, BDP1, SFRP5, AACS, ADH1A, CALB2, MARK4, NRIP1, PI3, KCNV1, TLN1, PLA2G2E, PLCG1, PRMT2, SLC2A2, COL17A1, PLA2G1B, ALDH9A1, MC4R, TBX4, C8A, MYLK, UPB1, RELA, DRD4, F8, CYP2D6, CD40LG, UNC5D, ANXA7, GP6, GRM4, ADCYAP1R1, PRMT6, MAP3K5, GSTA1, PGC, HSD17B8, NPFF, MED23, ZBTB16, PYY, TRH, CKMT2, RIOK1, ERBB4, AAK1, FGFBP1, KEL, NRAP, INPP5D, CAMKK1, FZD4, CTNNB1, GRIA4, TKTL1, UTS2, SMTN, CYP2C18, SERPINA6, FPR3, ESRRG, CD163, IRAK1, NEBL, PTBP1, KLRK1, SOCS3, IRAK3, ERBB2, STK25, CCL25, TAOK1, NEK6, MIER2, RETN, LMO3, NME5, AVPR1A, UCP1, HBA2, GBE1, ABI2, FGF9, ALDH1A1, CDH2, ALOX12, LCT, RHOB, GPR55, GPD1, PRTN3, WNT7A, PPARG, RGS1, GLRB, PROKR1, GRPR, NMRK2, ANGPTL3, WNT11, AGTR2, MME, MYOM1, ATF4, MKNK2, KPTN, CYP1A2, MPO, FZD6, RIPK3, LRP12, NOS1, S100A8, MYH1, PIK3R5, SOX10, AVP, ELF5, MED27, RPH3A, MIP, HES1, MC2R, LEPR, SOD2, PIM3, ALDH3A1, KCNAB3, CKMT1A, GHRL, WNT8A, SCYL1, EDNRB, KLK2, DLG2, NPS, CHEK2, HSPA1A, ZFY, CSK, NUPR1, MYL3, MARK3, FOXA2, PXT1, FOSL1, APOH, SERPINC1, GSTM2, CLDN6, PAK1, STK38L, LYN, GLRX3, CHRM4, MED19, ADH1B, STK40, SNAI1, SYT4, HNF1B, P2RY13, MYO7A, TFPI2, GALR1, FGL1, LDB3, AK2, REST, HTR5A, TPM2, UBE2I, LDLRAP1, SS18L1, IL22RA2, GFPT1, CRP, LTF, TNFSF11, PTGER2, CELF1, SYK, BAAT, MLX, PRMT7, B3GALT1, COPS7A, PRAME, FOXL2, BRD2, BTK, CCL16, UGT2A1, CES5A, RNF122, EXOC7, ACYP2, MAFK, CCR1, FOXA3, ENPP2, SLC27A6, CTNNA1, DDR1, LBP, OLIG1, RAMP3, CFD, ADRA1D, PPP4C, PTGER4, XK, MLNR, PCSK2, LIN7B, PLCB3, GABRG3, TNNI2, CXCL8, ACAA2, APP, PRDM10, FHL1, NEUROG2, ZDHHC19, C8B, TNF, SNW1, RBM17, DRD5, APOA5, OPRL1, CCL7, LPAR2, ADSL, OR6T1, MGLL, RAF1, INSR, HTR2B, LDHAL6B, EIF3I, CDH10, GAST, CHGB, ALDH3A2
